Paper: PMC4426843 (part 9 of 10)
Gene lists read by software from the paper's tables and supplementary files (Rummagene). Names were converted to human gene symbols, whatever the organism studied; row order is not kept.

Column: supp_btv023_supplementary_table_3.xls-CLIP_Targets-Mizuguchi
Caption: Supplementary Data
Genes (581): TOM1, OTUD3, CCSAP, CSNK1D, RORA, TGFA, ARHGAP17, WBP2, SPOCK1, PURB, NOP9, ZBTB40, PIK3CB, LPCAT3, LIN54, SUZ12, CARM1, SLC75A1, SEC22C, SRSF11, CNOT6, BCL11B, TMED8, MYO6, KLF6, GRK6, SNX1, CLDN1, SCN2A, FKBP11, SSX2IP, RAF1, LMBR1, DSTYK, ATM, NR3C1, LZTFL1, UBE2J2, RNF40, TMEM109, VCL, SKP2, TOB2, SLC26A2, TARS1, VPS13B, PGRMC2, BAZ2A, UBE2D2, ZNF431, SOX13, ATP5F1A, SLC1A3, PLAG1, AK4, B3GALNT1, SLC25A38, SMPD4, ATG9A, DAG1, SVIL, ZNF304, TNRC6B, CELF1, ZNF43, TAB3, ERGIC1, GLCE, ETNK1, ZNF107, EME1, CASP2, FOXO1, CTDNEP1, ZDHHC16, ZFP1, LMO4, DICER1, PDIA3, PKNOX1, GFER, HDAC2, RNF123, MEGF9, RASA1, G3BP1, PACS1, RNF111, ATG5, VPS13A, KLF12, SARM1, GNPDA1, PHF11, TMTC3, POLR3D, GPR107, TBC1D13, POLR3H, PGAM1, ECE1, KLHL42, PSMD9, FOSL2, C1GALT1, GSPT1, TRIM11, AGTRAP, UST, CACNG8, STARD3, ALDOA, ST6GALNAC4, ZNF589, RAB35, DCTN4, WARS2, SOCS5, PPP1R13B, GPATCH2, LAMC3, KRIT1, USP54, SMARCA5, ACTR2, DIXDC1, ABL2, SATB1, TNPO1, SFT2D2, SGSH, DAP3, BCORL1, IL10RB, MBP, LPXN, HNRNPU, DFFA, RC3H1, ATP13A3, HEXA, COL4A2, SEPTIN7, LIMA1, ZNF275, LIG1, ZFHX3, PCDH1, HIVEP2, PTPN4, FLOT2, B4GALT2, CD47, RASA4B, LNPEP, ARF3, RBL1, OSBPL9, ADARB1, CLIC1, ZNF207, TMEM68, CTSC, GAN, ERLIN1, SHMT2, ASAP1, ADIPOR2, SLC2A13, XPO6, ADGRB2, LARP4, MAP3K13, PRDM4, PLCXD3, GMFB, DMPK, DCAF5, SHROOM3, LCORL, THOC5, SLC44A1, NF2, MINK1, BCL9L, FNDC3A, ILRUN, EPB41, VHL, SEC16A, GABPB2, SFXN1, C6orf89, VANGL1, TLCD4, SLC9A8, EIF4G1, GLG1, STARD8, AP3M2, RAB43, ATXN7L3, SLC10A7, TIMP3, ATF7, FGFR1, NFATC4, SEC22A, RGMB, GK5, DDX17, DDAH1, DECR2, SUN1, TMEM250, PLAGL1, GALNT10, STK24, UQCC2, TMED10, NFAT5, TGFBRAP1, DNAJC5, ABHD2, STX6, TYW3, CBX6, PFKFB2, ATG2A, NUP43, USP22, NABP2, TRAP1, KCTD10, NAA60, GGA3, HSD17B4, UHMK1, LMBR1L, IFNAR2, UBE2W, NAV1, TNKS, SAR1A, ZBTB43, NSD3, BPNT2, MRPS11, SLC38A12, RP2, GMPS, FBXO21, TCF7, IST1, ZNF827, UBASH3B, GLIS2, MAP3K21, ARHGAP1, EFNA5, UBIAD1, COG7, RBMXL1, OSBPL2, RNF6, RPL3, ZMAT3, ASB1, RPS3, NME3, FBXW7, MBTD1, PPP2R5C, FLII, KIN, MED28, SPATA20, SOX4, SIX5, SAP30BP, ABR, STRADA, HS3ST3B1, TUFT1, REST, ICMT, DNAJC24, PPP1R3B, CDKN1B, SEC61A1, TBC1D2B, SCML2, IFNGR2, ST8SIA4, CYB561D1, SLC38A1, ZBTB44, NFIC, DUS1L, BRCC3, PI4KB, PHF12, ATL3, MTPAP, PPIP5K2, FEM1B, JAZF1, RAPGEFL1, KCNAB2, METAP1, SNAP29, CDK6, TPD52L2, GPAT4, ARPP19, AGPS, ATRX, KIT, RTTN, SF3B1, RNF38, POGLUT3, PDXK, PSMC3IP, DMAC2L, CIRBP, MEIS2, GPBP1, COPS7B, PDK1, IKBKG, RPS6KB2, SLC7A2, TMEM106B, DCAF17, N4BP2L2, SCOC, CXADR, SLC7A11, ZNF286A, KDM3A, RASA4, MRPL52, DLG3, PRKCA, SLC25A36, GFPT1, CAMK1, MAN2C1, IREB2, ADCY1, AGO2, PAQR7, HNRNPUL1, GSK3B, SLC7A1, MBD1, LPP, THBS1, RAB40B, BAG5, SMC1A, MBD3, ACSL4, ACER3, FRS2, PRSS21, ATXN3, SGPP1, IMMT, VPS53, GOLGB1, STMN3, SPRED1, CCAR1, KPNA6, DYRK2, SLC6A6, PRPF39, TPM4, RABGAP1, SEMA4B, EIF4EBP2, NDUFC2, UCK1, APC, PRP4K, STRN, SMAD7, STK38L, CFLAR, ZNF623, CELF2, ERC1, BMF, ALS2, IGF1R, LGR4, SPTY2D1, CAMLG, NRN1, TBL1XR1, GATAD2B, TMEM11, LAMA4, NAT10, RAB11A, PML, PREB, TANC2, COX10, CYBRD1, RTKN2, SETX, EAF1, INSR, TP53INP1, ATXN1L, ZNF398, TFDP1, ARID1A, ICAM1, MRPL10, RAB3GAP1, MED29, GANAB, FAAP100, BCKDK, NISCH, CTSB, ULK1, DNAJC16, RAP2B, TOX2, JMJD6, KIF11, COL25A1, USP45, ARID5A, YOD1, PSD3, MAZ, LITAF, NAPG, IL6ST, YDJC, ING3, ZNF395, PNRC2, PITPNC1, CLOCK, MZT1, RIC8B, EFTUD2, PPP2R5D, CCSER2, LCMT2, PUM2, KDSR, SLC25A44, RBM28, ARHGEF7, DLAT, PLEKHA3, IRF4, NUTF2, OBSL1, GNAQ, VEGFA, PGAM4, SCNN1D, NEDD9, AFF1, ZKSCAN1, FOXG1, SOX11, MAP3K2, SPTLC2, RFXAP, MIER3, TBC1D2, UHRF2, APPL1, LTBP3, PCGF3, U2SURP, PPP2R5A, PYGO1, IGF2BP1, ALDH3A2, MOGS, ATP2A2, NDUFS7, RBM38, RTN4, RHOBTB3, COL4A4, GJB3, USP34, ACOX1, AK3, SH3PXD2A, MAPKAP1, ZMYM2, RAB21, PIEZO1, FICD, LPCAT1, MRPS25, ATAD2, HEMK1, MAPK11, AP2B1, MAP4, GRSF1, AMPD2, ATXN7, AMZ2, ABI2, ZBTB47, STK35, STX5, AIFM1, FOXJ3, AP1B1, TRIM62, INTS2, SMAD5, ZNHIT6, SRSF7, ANO10, TSPYL4, DSG2, KDM4C, DIAPH1, PEAK1, FOXO3, TSN, TBKBP1, NKIRAS2, NOTCH1, TGFBR3, SLC31A1, KANSL3, PPARG, ANTXR1, MID1, MET, ADH5, CCDC6, BDNF, BRD2, FBN1, ZNF235, PRAF2, ACADSB, ANXA5, SLC25A26, TNFRSF10D, ARHGAP5, COG3, SAP18, LATS1, YAP1, CAND1, OTULIN, OGFOD1, TRIM24, AP1G1, DENND1A, TBC1D16, USP31, BRWD3, NAE1, MIB1, HMGCS1, SKI, MLEC, JPH1, CENPP, CCNG2

Column: supp_btv023_supplementary_table_3.xls-CLIP_Targets-Munch
Caption: Supplementary Data
Genes (1685): OPHN1, KANSL3, LRIG3, ZBTB34, CDC42SE1, NUDT3, ETS1, EXOC8, PAPOLA, GALNT10, SEPTIN9, GOLGA3, AMMECR1, PNRC2, ATP2A2, DSTYK, GNG12, KDM3B, RBPJ, SMNDC1, SPART, WWTR1, ANKRD42, CILK1, VASH1, H2AZ2, ZNF253, CDC50A, FXN, PRKCI, DGCR2, MBTD1, COX10, LEPROT, CEP63, ZFP30, ZNF268, MKNK2, KPNA6, XPO5, ABCD4, MKLN1, TMEM135, STOX2, NQO1, ATP5MJ, POU2F1, TMED10, IBTK, ATP11B, ZNF142, UBR3, DCAF5, RHOBTB1, CCSAP, CCNG1, PDE1A, CACNA2D3, ETV1, ATP7A, SLC39A14, RALBP1, CLCC1, DNAJC5, LIPH, BAZ2A, FBXO21, RPS6KA3, TMED7, ZNF24, ANO10, CD99, CIITA, ASPH, AQR, TMED4, PPP4C, AKAP11, KCNK6, TBL1XR1, LIX1L, FBL, NUP43, IP6K3, SEPTIN7, RNF31, FAAP100, TMEM106B, CTSC, IPO8, PI4KA, TSC22D2, CSNK1G3, SMAD4, KLF3, KDM7A, EIF5A2, BTBD7, SOCS5, SMOC1, AEN, NCOA2, CCNE2, ACTR1A, FOXK1, RGMB, PURB, IQGAP1, ASAP1, LRTOMT, YWHAG, GTF2I, HDAC2, C12orf76, SLC36A1, PDPK1, POM121, SRSF11, TMEM91, PYGO1, NAA10, CDC42BPA, MITF, ZNF451, DENND4C, GART, CACUL1, PPP2R1B, CD4, ATRN, TPD52, RCE1, PTEN, ACTR2, ARPC5L, HIPK3, ROBO1, KRAS, STK25, GALM, TP53INP1, CINP, CNOT4, ANKRD40, PI4K2B, CGGBP1, GLUL, SMARCAD1, DOCK5, TMED7-TICAM2, ZNF585A, GPAT4, ELF2, DTNA, ZYX, COBL, C9orf72, CLN3, TNFAIP8, NUDT16, SRGAP2, MTUS1, PER2, MTPAP, STAT3, ARL5B, SLC35F2, ST7L, RALB, SSR1, ESD, PARD6B, ZNF512B, YY1, B4GALT5, NRAS, ONECUT2, KLF9, BTG2, PDS5B, EIF3J, GPM6A, CTBP2, SINHCAF, ZNF382, PTPN23, PPP1R3B, EME2, PORCN, STRBP, GTF2H2, KLF6, BCL2L11, FLNA, VASH2, GANC, NBN, PPP2R5C, IGF1R, SLC35A2, KIF5B, NCOA3, GCSAM, CBFA2T2, IREB2, B4GALT1, TBCCD1, UBE2Q2, XYLT1, TBC1D14, SLC38A1, AEBP2, HOMER1, TARDBP, NADK2, TSPYL1, PRMT5, ABHD2, RNGTT, SMARCA5, TWF1, HDAC7, TM4SF1, USP33, SOAT1, SPAST, EYA4, FOXN3, TP53BP1, ARHGAP20, DCUN1D4, PRUNE2, TRIM37, PTPN13, FNIP1, ARIH2, CDC5L, RRAGD, AFF4, SSX2IP, CARD8, TTLL12, CELF2, IKBKB, RNASEH1, USP36, SNX1, CEMIP2, ATM, AKAP10, MYO18A, ALDH5A1, STXBP4, RTN4, NEK2, DIMT1, ELL, UBE2J1, G3BP1, SDR42E1, CLASP2, TNPO1, DTX3L, SYNJ1, ARHGAP19, LRP6, USP38, ALG8, GCH1, SEC23IP, TUBA1C, GIPC1, HLCS, MIER1, EOGT, PODXL, AGO2, BCAT1, CDK6, AKNA, HIC2, OTUB2, HELLS, FIBP, ZNF117, WIPF2, VCL, PIGT, CDKAL1, ATF2, RNF217, ZNF100, BACE2, CLOCK, CHFR, JMJD6, TNRC6C, NPAS2, AP4E1, PTGFRN, PARVA, POLR2G, B4GALT6, NDUFAF6, SSH1, GNAI3, CDON, IFNAR2, LONP2, MTR, SLC75A1, WDR6, USP31, RP2, ACVR1B, SIX4, FRAS1, MET, HJURP, ATP5F1A, STK38L, DR1, TMEM68, RANBP17, TFDP1, OSBPL3, ZNF678, SNX6, TBCK, MARVELD2, SMAD2, PDP1, BPNT2, SIK2, FNTB, SCP2, PIGM, PAPOLG, ZNF436, CYTIP, PPP1R7, SNRK, FBXW2, ZNF664, BRD4, MPP2, AGO3, GPAM, THG1L, PPP1CC, GNAI2, PFAS, TLCD4, PSME4, STX17, SUMF1, LCP1, B3GNT2, KDM4C, ST3GAL3, MTHFD2, VIRMA, TRIM59, ATP13A3, GOLGA1, TUBGCP3, NAPEPLD, MAGT1, SLC25A4, ASPNAT, REEP1, DRAM1, SNX10, DNAJC10, SEPSECS, THBS1, WAPL, ACTB, DCTN4, ZNF280B, PGAM5, SRSF2, APPL1, SNAPC5, SERBP1, LMBR1, HEMK2, IAH1, CCNT1, ARPP19, KLF13, HOMER2, NFIA, STAG1, REV1, NCOR2, ADAM9, DCAF17, DUSP8, PMAIP1, VANGL1, CSNK2A1, HSDL2, STX7, STK16, PLEKHA1, AGFG1, UBR1, INPP4A, RBM38, NFIB, SIN3B, MTMR3, ZNF652, KDM3A, AVL9, CYBRD1, PTCD3, DCTN5, RTCA, CPA4, DZIP1, BCL2L13, DYNLL2, REEP3, YIPF3, PSMD11, ENTPD1, TTLL4, BRWD3, RABL2A, RBM15B, FAF2, PPP1CB, MTF1, BBIP1, POLK, NEO1, MAML2, PTPRM, TRIM24, CPSF7, ZNF614, EIF1AD, PIK3CA, CBFB, VOPP1, ZNF398, TAOK1, ATG4D, CSNK1A1, ABCC1, BRMS1L, CEP97, RC3H1, TANC2, SGPP1, RPRD1B, RUNX1, SCFD1, JMY, MMS19, ZNF587, AMOT, SOX4, TSEN15, PHB1, ZNF275, IPO4, BAP1, LCORL, RLIM, CBX2, MIER3, NDC1, CIAPIN1, SUGT1, SLC45A4, NAP1L1, RHOBTB3, CA13, CDK2, ABLIM1, TOMM20, COL12A1, EIF2AK2, UBR5, PDS5A, TMX2, WDR19, SLC35B4, FBXO3, GOLT1B, NCS1, CHAF1B, UBE2I, TIMP2, WAC, ARHGEF7, TRAPPC1, NANP, FTO, SRGAP1, LDHA, PGAP3, G2E3, RAD51, RCAN3, TRAPPC6B, DLX1, MACC1, ATP8A1, ATF7IP2, SMARCC2, GAB2, TFRC, UVSSA, TFEC, SFXN1, SLC43A2, PELI2, RPL24, EFTUD2, FRMD5, ERMP1, DDR1, HIRIP3, GMPS, INSR, ATF7, MPZL3, VPS4A, ERGIC1, CCNG2, AGAP1, FARP2, STK40, ARL8B, TNFRSF10D, CS, CELF1, MIF4GD, HEMK1, SUPT20H, DUSP7, HIP1, ING3, AGPAT1, ADD1, MYCBP, GOSR1, CNKSR3, ARPC5, XPO4, PEX19, CRLF3, VGLL4, AFF2, TPM1, FOXP1, ZNF207, EIF4EBP2, ZNF793, BACH1, COL5A1, COX11, HS2ST1, SH3PXD2A, MDH2, HECTD4, ACAD9, TFPI, ASB1, HSD17B4, CSNK1D, GGA2, FLOT2, BICD1, LPP, ITGA2, FOXO1, SUZ12, NIPA1, STARD3, BRD8, LMO4, EEA1, MTMR9, NFAT5, SAR1A, PTPN21, GALNT7, RPP25, LCOR, DIAPH2, PPP2R5D, LUC7L3, CEP192, GNG5B, HLA-C, PGAP2, NSD2, CRTC3, RAB2A, ALDH7A1, HOXC11, HNRNPD, MLEC, EPHA5, GALNT1, CERS6, TMBIM6, CCPG1, CASP2, ZNF440, ARSJ, DUSP16, ZNF783, SOX11, DIP2A, USP46, TCP1, KCNV1, ATG9A, TEAD1, RHOA, ZNF550, CD59, BBX, ADNP, RBM8A, KATNAL1, ARL10, TMED2, CCDC85C, PDXK, ETNK1, SLC26A2, PDZD8, SFT2D2, ZNF561, NKIRAS2, NUTF2, GM2A, NCAPD2, PLEKHM1, TUBB4A, TLE3, TYW5, TIMP3, C1GALT1, FZD3, AP1S1, JAZF1, MBNL2, KMT2E, HNRNPUL2, RAB8B, CDC25A, ERG, SFMBT1, UBE2D2, CDC34, ZNF549, ABI2, PHIP, VPS25, NAPA, F11R, LIN7C, NAPG, SLC39A10, MNT, RTL10, CCNDBP1, TMEM11, SCYL3, CDC27, AREL1, TGFBR1, NFIC, BMPR2, VPS37A, COPS7A, TBC1D7, RAB40C, EMP1, SMPD4, CYB561D1, YME1L1, PSMC6, HNRNPUL1, MYO6, KRR1, RNF38, HAUS5, SMUG1, KANSL2, ADAMTS6, LDLRAD3, GJC1, CARF, TMEM161A, GTF2H2C, SELENON, IGF2BP1, LASP1, GEN1, PMS1, TYMS, ATP11C, RHOT1, ZEB1, KMT2C, CD276, RABGAP1, MCFD2, SRPRB, SSR3, SLC30A7, MAX, RAB36, RC3H2, MAPKBP1, NAB1, EIF2AK4, NR3C1, PRKACB, NRARP, RAP1B, LNPK, CDK19, AKT2, STX3, HS6ST2, ZNF784, GTF3C4, TMX1, BCLAF1, PCCB, CBLB, COL10A1, CACNB4, ZMYM2, TAB3, EMB, HTT, FOXP2, CCNF, DDAH1, CHD9, VPS33A, RTN3, DCBLD2, RELN, TDG, PRPF39, ABCF1, RPP14, LYST, COPS7B, MRPS2, TSTD2, FBXO45, SCML1, SNX17, RIF1, IRAK1, ANAPC7, KLHL42, WASHC4, IRF4, BRWD1, MTCL2, NEDD4L, WDR82, RAB7A, GTF2E1, SYNPO, PALS1, SPINT1, CENPM, IRAK1BP1, GTPBP10, PHTF2, MBNL1, GLRX3, PAPPA, RNF213, HACE1, DUSP19, ADGRG1, INO80D, ATL3, HNRNPA2B1, ZNF562, DDI2, PTAR1, CNTNAP1, DNAJA3, RAB12, HDX, FEZ2, RAB14, UBE2W, CDC42SE2, GDAP1, FGFRL1, STK38, ACSL1, SAP30BP, CPD, SMPD1, MAP3K2, TBPL1, ANKRD33, FOXJ3, SESN3, NAA60, CHP1, CCT3, LIN54, HRK, NUDT15, WDR47, NUDT19, TRIM14, EMP2, SEC24A, TMTC1, ASB8, TECPR2, PPP1R15B, ARCN1, RERE, ELOC, STAU2, IGF2BP2, SOX12, SLC2A14, MAVS, TUFT1, CAND1, GUF1, TMTC3, PSD3, RDH10, SETX, FYCO1, APBB2, MTMR14, NUP98, LUC7L, TSPYL4, CRNKL1, APC, MAPK8IP2, ILRUN, AURKB, APPBP2, SQSTM1, HYCC1, POLR2D, RCC2, RAB21, NEDD4, LANCL2, ZNF507, PAG1, KLHL8, TFAM, NPTN, HMGB1, GATAD2B, SPTBN1, GAPVD1, HIPK2, FMR1, RNF168, UPF2, NOTCH2, EEF2K, XIAP, HMGXB4, RBL1, MEF2D, YES1, HDAC3, REST, PPID, OS9, CLCN5, SPOUT1, GCC2, AK2, TUT4, PTPA, ZNF621, CNOT6, SETD7, HMG20A, ACVR2B, BRD3, MAPK1, PPP4R3B, PDK1, FAM162A, SOS1, LOX, TACC1, JCAD, FEM1C, TULP4, ZNF644, RANBP10, ELK3, CNEP1R1, NDUFA5, PEAK1, BZW1, LAMC1, RPS19, ZC3H7B, ABL2, ZNF583, CDK18, USP53, LBR, RCOR1, PLAG1, NFS1, MCTP2, DESI2, RALGPS2, PPP3CA, SLC35E2B, PRORP, BLM, RRM1, S1PR3, ZNF217, OPA1, SH3BP2, ZNRF3, B3GALNT2, TAP2, EXT1, ZFP1, PFKFB4, HDLBP, NOL11, DTYMK, IDH3A, ESPL1, TRIM13, PIGQ, PDHA1, LPAR1, TGFB2, PRCP, CPEB4, OGFOD1, SPECC1, RPL37A, PGPEP1, INPP5B, CCND2, CAST, ZNF37A, CBL, SAMD8, ANKRD11, PSAP, ZNHIT6, ZC3H12C, NUDT4, FASN, TSC1, GPCPD1, EP400, LRRK2, WARS2, RAB5B, ENY2, EZH2, GRK3, PLAGL2, LIN28B, TNRC6B, TENT4B, PRTG, TBC1D16, MTX3, SMCHD1, PCGF3, SERP1, UBE2B, BBS4, FGF2, RPL10, STK4, EPDR1, CPSF2, HACD4, TUBB6, GRB10, RBM3, HOXA1, LYSMD3, CANT1, MLH3, CDKN1A, FMC1-LUC7L2, ARL13B, SGCB, MOGS, ACER3, SLC16A14, PTK2, KDSR, ELOVL4, SAP18, OTULIN, RO60, RND3, HMOX2, ADAM10, ITGB8, RER1, TUBA1B, GANAB, YOD1, SERTAD2, VAMP3, SMARCE1, ARF4, IKZF1, FRYL, ILF3, MFN1, LONRF1, NDST1, SLC25A24, RGS16, GET3, GMEB1, HMGA2, NSD1, TCF3, SIKE1, PIP4K2A, TXN2, M6PR, GDA, NYNRIN, ATIC, COX18, ZNF182, REV3L, SH3TC1, SETDB1, CAPRIN2, PRMT1, MDM4, NCAPG2, CDK8, DPH2, UHMK1, ENAH, STRADA, CCNT2, CCDC6, MICU1, MPC2, PEG10, VEZT, MRPS16, GLIPR1, SNX30, AP3M2, ZBTB37, SNRPE, PLPP5, IFNLR1, ASCC3, MOB1B, UBN1, ZNF257, PRPF38B, CUX1, RTKN2, TET2, LARP4, DPAGT1, RTF2, VMA21, TMEM33, PPIL4, SKAP2, ZNF772, TRAF3, EDNRA, PNPLA2, TMEM123, SLC9A8, SLC35A5, SCARA3, DNPEP, NECAP1, NMT1, YEATS2, ATP11A, MEAF6, TMEM50B, AHR, LATS1, RDH11, SPIDR, CALCOCO2, DNAJC16, ANAPC15, AGO1, SLC38A6, SLC10A7, TYW3, ZNF567, MXD1, CNOT9, MPHOSPH9, FDXR, CTPS2, STK35, PPP1R10, CLIC4, SPN, RBPMS, ARL15, SULF2, SRSF10, MTCL3, NPR3, RABIF, RICTOR, OSGIN2, CNIH4, CHD7, WRNIP1, GFPT1, BCKDHB, CPSF4, WDR33, CMPK1, LMBR1L, THAP5, SRSF1, EXOC2, STRA6, MAN1A2, RASSF4, LIMD1, SENP5, LAMP1, NIPBL, KLHL5, DENND1B, TLK1, RNF144B, MECP2, KCTD12, CCL22, SOCS4, CCSER2, GPHN, BMPR1A, POFUT1, HMGA1, LNPEP, FBXO11, XPO1, LMAN2L, CAPZA2, CLINT1, ZNF546, CASK, PHF21A, THRA, ARHGEF12, SNCA, SCARB2, IL6ST, FRK, SNX16, GAB1, AJUBA, LIMCH1, ZNF680, PTPN4, MBOAT7, SLC25A36, TGFA, RAPGEF1, MORF4L1, UGGT1, DCP2, SCD, YTHDC1, CNOT6L, MTRF1L, CDK12, CERS2, ATP6V1C1, PKN3, GNS, SNX27, MSH5, SLC2A3, MAP4, EMD, HIF1AN, SEPTIN6, PLA2G12A, ARHGAP5, MBP, UBE4A, AGPAT3, AFF1, SLC30A4, SNX13, RASSF8, SFMBT2, SPIN1, SLC12A2, KIF1B, SOD2, RSF1, NREP, SLC2A13, FAM135A, CPSF6, SUPT4H1, ZNF738, SMAD9, MAP3K4, TADA2A, GPATCH8, ZFR, LDLRAD4, NEMP1, HNRNPH3, LAMTOR3, STRAP, DYRK2, CYFIP1, PARVB, AP2B1, ITGAV, ASH1L, CTNNA1, SKP2, POLR2J3, PTPN14, EIF3H, OXA1L, GMPR2, PTPRE, D2HGDH, ARID1A, ZNF148, FBXO22, ELF4, MGME1, NUDT5, PFKP, IPO9, GSR, STX6, RTTN, ZCCHC14, CYFIP2, DAGLA, RNF152, DCAF6, FAF1, ZNF708, UBQLN4, GPLD1, MSN, TNRC6A, RRM2, PLCXD3, AKAP12, NPEPPS, RPL38, MMACHC, CXADR, TCF7L2, HELB, TM6SF1, VCPIP1, CACNA2D1, SLC7A6OS, BAG4, GPI, FKTN, ATAD2, OLFML2A, LETM1, CRK, SERF2, OSMR, RAP2B, ARID3A, NLN, PDE12, SNRNP48, SBNO1, CHD3, WASL, KPNA3, VAPA, OSBPL10, RPAP2, SMAD5, SEC62, PHC3, GPATCH2, SNX18, CPM, VTA1, WASF2, ZBTB44, TNFSF9, PGRMC2, SMC1A, LGR6, ERC1, SIX1, COL4A2, HDGF, SLC15A4, FXR1, MTDH, DDX19B, SCML2, PPARGC1A, PAICS, TFAP2A, PHACTR4, TIMELESS, TMED5, FOXRED2, ST3GAL1, N4BP2L2, ZBTB21, TGFBR3, CYB5R3, EPS15, PI4KB, WASF3, ROR1, SNCG, EXOC5, ALPK1, CFL2, SEC14L1, RNF123, MAPK9, PCSK6, SREK1, SLC38A2, TRMT1L, COL4A4, YAP1, SLC7A2, SIGMAR1, E2F1, HOOK1, GOLM1, LIMS1, RASGRP1, NUAK2, N4BP1, BBS1, CDC7, ERBB4, SLC39A9, LUZP1, PRKCA, NME4, CCT4, SRI, UBA6, TMEM237, STARD4, MIDEAS, MAP3K20, FANCM, PBX3, SACS, PRMT3, SART3, HIF1A, ERGIC2, NEGR1, VHL, PTP4A1, ZBTB39, POGK, PRP4K, PAWR, KRIT1, TMX3, PLA2R1, KBTBD6, RNMT, SP1, MTAP, SLC30A5, ZBTB10, TET3, ACOX1, SLC6A15, CUL3, ZFX, MADD, TUSC3, CPEB3, LPGAT1, ABCC5, DCAF11, IL1RAP, U2SURP, CNTRL, TOB2, FBXO31, EXOC4, LCMT1, USP14, GGA3, SELENBP1, PPP6R3, TRIM66, RAB11A, SLC5A3, SFXN2, ATXN1, ZFAND5, UBE2K, WDR48, SPOCK1, RUNX2, APAF1, RNF6, TOR4A, MYB, NSD3, THRB, RAB18, ATP6V1B2, PFKFB2, FNDC3A, COG7, NEDD9, GRPEL2, APOM, APP, PAQR3, TRPS1, ZC3HAV1, IL18BP, TAF9B, PRKAA2, XPNPEP3, CERS5, ATXN3, USP45, TCTN3, RPLP0, ARIH1, BPNT1, CREBRF, ADAR, EIF2AK1, LONRF2, IRS1, PACS1, DENND1A, SPTY2D1, TIA1, CEP20, USP34, BZW2, MRTFB, GNAQ, PRKAB2, ARL5A, TCERG1, QTRT2, PRDM4, SUB1, TMLHE, RHBDD1, SENP2, DDX5, OTUD6B, ATP6AP2, LCLAT1, BLOC1S1, PTGR2, ATG12, ZNF585B, PEX2, PRR5L, SETD2, MARF1, RBM26, SHC2, PSMD1, METTL4, PDCD2, EVI5, ETFA, KLF12, STS, NAV2, CRKL, DLL1, ADIPOR2, NEIL3, SCAMP1, DNMT1, MYD88, FIGN, AZIN1, NF2, KCTD15, SEC22C, LRRK1, MAP3K21, PKP4, ADAM12, COA1, DMTF1, GRIP1, MAPK8, FYRD1, TTLL7, USP10, ATPAF1, KHNYN, GRSF1, SLC7A6, STIM2, ENTPD4, MDM2, KMT2A, TSPAN31, ZNF138, KLC1, KIF3A, LSM11, CAMSAP2, ZCCHC2, RPL13, KLF16, CAB39, NEDD1, GOLGB1, DICER1, CDK17, ELK4, ZSCAN22, GSPT1, SLC7A1, DONSON, ENSA, SUPT7L, CTSS, ATP2B1, C3orf38, SLC4A7, GDNF, ACP1, PAFAH2, TSKU, CD99L2, MOB1A, PNKD, HECA, DUS1L, LRRC8A, LIG1, CPEB2, STRN, ATR, SEPTIN5, CYTH1, TXNDC5, ZBTB25, ANAPC16, MMS22L, PPARA, RPL18A, ST8SIA4, RAB31, CLIC5, METAP2, GPRC5A, SPTBN2, IFT56, DYNC1LI2, CHRNB1, FNDC3B, OTUD3, EPG5, GLS, FGF9, ADAM22, RFT1, PCGF2, FUT4, MPZL1, ZNF765, RBMX, PDCD4, RPS15A, ROCK1, SGSH, DIO2, PDIK1L, OTUD7B, FRS2, PLEKHG2, PUS7L, EPB41L1, DPYSL2, ADCY7, ARHGAP28, HIPK1, KLF7, MAN1A1, PLAGL1, MAP3K7, MDN1, MSMO1, MESD, SLC38A9, PHF20, C6orf120, SARAF, KCTD10, SRP72, E2F3, UTP15, AMD1, TAF5, LIMK1, SSU72, IFT22, PDE10A, ZNF623, MTF2, RDX, SDAD1, SYT9, CNN3, MRPL21, TP53, CABLES2, SLC30A6, QKI, UBE2D1, DDX6, MTFR1, POLR2J2, KLF11, GIT2, NUP155, ACIN1, IPCEF1, LRPPRC, VIM, SLC25A32, SGCE, SPRTN

Column: supp_btv023_supplementary_table_3.xls-CLIP_Targets-Presneau
Caption: Supplementary Data
Genes (936): TSC22D2, SMCHD1, ZBTB43, ZNF200, PRPF39, ABCB8, ZNF614, DLG3, LNPEP, SH3GLB1, SLC7A1, CASP7, SLC7A6, KLHL31, AFF1, GTF2A1, POLDIP3, CSTF2T, FEM1B, PRPF40A, MEST, CSNK2A1, PAFAH1B2, PDGFC, CARM1, RRAGD, SNX30, MIS18A, CLOCK, ERC1, POLR1B, SMG7, CLTC, ABLIM1, LSM4, MDFIC, ERBIN, LIMD1, HIPK3, LYSMD4, VPS29, BCL11B, KREMEN1, CRIPT, EPB41, SH3BP4, ABCE1, CCND1, VPS37A, MAPRE1, SLC35A5, GMEB1, KLHL7, SRSF3, MYO1E, IER3IP1, FASTK, MIER1, ASAP1, BAZ2B, KMT5C, ACADSB, COPS5, TSC22D3, ATP6V1A, NDFIP1, MOB1A, ITGA1, TAB2, MYO5A, TOMM20, ERCC4, BDP1, CERS6, REPIN1, MBD3, TIMP2, COPS8, CHRAC1, ARFGEF2, CLK3, PGRMC2, CFLAR, PDK1, EXT1, EDIL3, NEK6, YY1, SLIRP, PTK7, DNAJC7, NCKAP1, METTL14, CD55, WDR48, GSTCD, SREK1, DIS3, UBR2, COPG1, AZIN1, PSME4, ZNF850, SEC22C, KPNA5, MPI, CPM, PAFAH1B1, ROR1, AHR, GYS1, HMGN1, AK5, GPR157, PPP1R15B, NSUN4, NPEPPS, GIT2, REL, MAGI3, KIF1C, PPM1F, SRSF12, CLIC4, SIX1, BCCIP, MCL1, SNX27, CYB5R3, SPIRE1, ATAD1, ARL13B, LMLN, CHMP5, VEGFA, SUZ12, PYGO1, PLCE1, NNT, RPL13, OSBPL2, CAMTA1, COL25A1, APBB2, ZNF207, ARHGEF9, PCCB, ZFAND5, RORA, REEP5, BRD4, CDK6, TET3, KDM1B, SLC30A1, EIF5A2, NF2, ONECUT2, UBE2D3, SLC31A1, NSD2, ARL8B, MTPN, MPZL1, FKBP14, PTPN4, HEG1, CEMIP2, ATP9B, CTIF, SHARPIN, MAPK1, PXMP2, ARL1, RBBP5, RPA1, KLHL42, USP12, N4BP1, WBP2, SCAMP5, DHX36, ZNF232, KMT2E, MARF1, PFAS, TAX1BP1, ZNF618, GAPVD1, ATP2B1, BIRC5, MLEC, PEG10, CAMSAP2, RIOX2, ZNF142, SYT1, PRDM15, LRPAP1, SIKE1, KPNB1, ZBTB40, VANGL1, QKI, POLR1E, TRIM37, GNA13, TNKS, ZNF678, JADE1, LATS1, MMS22L, SZT2, RTL10, GNL1, YY1AP1, INPPL1, MTRF1L, AGO1, SORT1, UBA6, GATAD2B, CDC42, USP28, OSBPL11, PPM1A, TUFM, VIM, GALNT2, DCP2, BRD2, ARAP2, CCNT2, PSMA2, ZFP90, ABHD10, SMPD4, LYPLA1, WIPF1, PIK3C3, ATP6V0E1, SGMS2, RAB15, TNRC6A, CTBS, SMURF2, INPP5E, BRAF, KLHL8, ELOVL5, TNRC6B, SRSF7, PPIC, XIAP, ZNF148, HSPA4L, ARL5B, KPNA6, CCND2, POGLUT1, BTBD7, REV3L, PELI1, FANCF, STK38L, KDM2A, WWTR1, PHF21A, TFRC, SNTB1, BMF, KCTD12, PM20D2, TRIM66, ILF3, CNP, KCNH5, CSNK1A1, ZNF346, LIN54, RUNX1, PATL1, KDM7A, NKIRAS1, ATP10D, INTS3, NAA40, ENPP4, ZNF84, RAP2A, RAN, GCNT1, KMT2D, CCPG1, UHMK1, POU2AF1, DENND4C, PLEKHA1, TBC1D15, STARD9, ESPL1, HOXD8, OXCT1, AP1G1, PPDPF, ADIPOR2, GFPT1, CAPRIN1, TGFBR3, SLC39A14, HACD3, NFIB, BRD3, SLC25A38, USP3, EHD1, SPOCK1, RPS15A, HIPK1, KCTD20, UBA3, ABI1, NEDD9, AK2, GTF2A2, IFNAR2, SCRN1, GFOD1, ERP44, CRYZL1, PRMT9, CNOT8, MIER3, HMGCS1, ATP5F1E, BCL11A, HNRNPUL1, MON2, IGF2BP1, RAB2A, ITGA2, LRP6, MED8, VASH2, APOBEC3F, HRH1, ATG12, ZNF507, PRNP, ZNF280D, TSC1, ZCCHC2, TTBK2, SC5D, SBNO1, IFT22, SLC1A1, SERINC3, DCTN3, ESS2, SH3BGRL2, MRPL45, SCAI, UMPS, KPNA3, CPNE1, NDRG4, ATXN7, TGIF2, ZNF512, GNAQ, RNF11, LIN9, IFRD1, CYBB, GAN, NF1, NOLC1, RARS1, SENP5, TXLNG, PCLAF, PLEKHM3, PTP4A2, ZNF800, SYNCRIP, GGCX, ENTPD4, STK35, HIBCH, SNAPC5, MED28, ELP5, EXOC5, RALGAPA2, CHTOP, DNM1L, SERBP1, ALG11, TMEM237, CCNK, YRDC, METAP1, POM121, RNF168, PPM1B, ZNF33A, GTF3C3, FNBP1L, GRB10, ATAD2, GLCE, CAMSAP1, FKTN, JAM3, THBS1, CCSER2, NIP7, SEC22A, FECH, PTCD2, PMM2, TFPI2, ZSCAN32, GABBR1, INSIG1, MAP3K4, PTPRS, JADE2, ZDHHC5, MGST1, RAD23B, MTUS1, RIF1, SLC39A9, GDAP2, IAH1, ELOVL4, LMO4, HACL2, DYRK2, MEF2A, DYM, RB1CC1, MCU, TIA1, FKBP5, PPP1CB, DDX46, SLC35F5, SLC35F6, SUDS3, PPP2R1B, TMSB15B, IPO4, LCLAT1, KANSL2, AREL1, RAD1, STC2, PJA2, HNRNPH1, AGAP1, DCUN1D5, MFSD6, PTTG1IP, NCAM2, HDGFL3, MTPAP, ABCC1, TACC1, GDNF, ELOA, SIN3A, CLPB, ZNF292, HDAC7, PRKAR2A, ARF5, HNRNPA3, PDHB, PGAP2, ZBTB10, KLLN, PPP6R3, OCLN, FAR1, TRIP11, HMG20A, CDC42BPA, NOTCH2, SOX12, DOCK5, GGCT, BBS1, SLC25A24, ASB13, E2F6, MFAP2, SLC30A7, OTUD4, SUGP2, POLK, PODXL, LUZP1, FOXN3, PPP4R1, FA2H, NCAPD2, CMTM3, ACO1, OSBPL10, CDCA7, SUB1, ZNF24, TSPAN12, KLHL9, TAB1, CECR2, AGL, CLN3, ADARB1, ALG13, SYVN1, RFX7, SETD2, TES, STOM, ATXN1, POFUT3, RNF185, FDXR, ZNF445, DCAF16, UQCR11, ARPP19, RAB30, DCUN1D4, LXN, CBX5, PGM3, NUP62, GPI, MAPK8, EIF2A, RAB40C, NUS1, ENAH, HAPLN3, SEL1L, CLEC2D, NCOA2, DYRK1A, DDHD2, NUP160, PLXDC2, NCAPG, MRPL10, COPS7B, DAAM1, LGALS3BP, SLC71A2, CCNA2, LPAR3, AP5S1, NOL8, WDR6, CTNNA1, PDPN, ZNF652, XRRA1, WAC, PAPOLA, NPHP4, NSD3, PALM2AKAP2, STX16, NRAS, KLF9, DOP1A, MGA, CHURC1, SOX11, MAPRE2, CDK14, NUP54, UGCG, STEAP2, TESMIN, PYURF, RBM27, PRDM1, WARS1, TYW3, CNOT6, HIF1AN, GOLGA1, SMAD2, SHMT2, DTX4, SAMD8, SLC1A2, COL4A5, DDX5, PMP22, PERP, WWP2, OLA1, THOC7, ATP2A2, ZDHHC2, DPYSL3, COG4, PFDN6, AGO2, CCNT1, ZNF275, DDI2, UCHL5, SELENON, MTMR9, NFU1, PPA2, POLR2M, CORO2A, MGAT4A, ARRDC3, TAF1D, NADK2, REEP3, APPL1, FOXJ3, BRCA1, ANKRD49, ZBTB8A, RNF217, DISC1, SIRT1, ABL2, MRPS16, PGAP1, HES1, ANXA2, CSTB, GOT1, RREB1, ASCC2, ZC3H12C, COX5A, FTSJ1, PHTF2, NAA15, SERPINE1, HBP1, EBPL, CNOT6L, CAMK2G, CCSAP, JCAD, NFATC3, RNF141, GDE1, PDGFB, ATF7, STXBP5L, ZNF282, LMBR1L, NRIP1, SELENOT, HERPUD1, GPCPD1, RPS6KA3, CAND1, TP53BP1, SERF2, VLDLR, ABHD2, PPM1D, FZD3, ITSN1, TMEM165, PPARGC1B, SLC16A10, TARDBP, SRRD, KMT5A, TAF5L, DGKA, ANKH, ATG16L1, HYCC1, TIMM22, VPS13B, AZI2, NFIX, BNIP3L, ELMO2, ATP13A3, TNIP1, ETNK2, C6orf89, PHACTR4, CEP41, SETD3, LARP4B, ARAP3, METTL2B, KIF5C, GMFB, GXYLT1, ATG2B, GEN1, ZNF557, TNFRSF10B, MCM2, HS3ST5, BACH1, AP2B1, SLAMF1, TAF8, KCTD7, DCUN1D1, MRPS24, ATG4A, PDZD8, RTF1, ZNF12, TADA2B, IREB2, NUP205, RPP30, ZNF544, PEX10, CRCP, CYLD, HRK, GPM6A, HECTD2, MAT2A, ELP3, NQO2, SIK2, FLVCR1, LUC7L, EIF2S2, ZSCAN30, PHF6, PALB2, LONP2, ZSCAN25, CACNB4, ABCA2, ORC3, PDE10A, ZNF37A, SIX5, TMEM127, EIF5AL1, PDGFD, LOX, SEC24D, POFUT1, FAM135A, TP53INP1, ICMT, RBPMS, GK5, RAB14, POU2F1, OTULIN, RNF138, DCBLD2, CLPX, EIF4G1, FRMD6, GAREM1, CACYBP, MAFG, ZNF397, FHL2, ZNF701, ITPK1, BAZ2A, ROBO1, DGKE, SSR1, ASF1B, G3BP1, ACSL3, TXNIP, PDE7B, CALU, ACVR2B, NDC1, NFAT5, IGF1R, SENP2, KLHL15, SMAD5, ISYNA1, PTPRG, RAP2B, DLST, NFYB, TPD52, UBE2R2, ERGIC2, DDX21, ANAPC1, KMT2C, DDAH1, FGD6, COMMD7, GABPA, SCMH1, AMIGO2, JAZF1, TNPO1, NREP, GPATCH8, NKTR, NUP58, SPECC1, POLR3H, BDNF, SLC11A2, ITPR2, CSNK2A2, NLGN1, RALB, ANKRD33, ATIC, PRKCB, PRKCI, CAB39, TRIM25, TET2, CNOT7, CCNY, SUSD6, GPD1L, RC3H1, CBX6, BTBD3, SINHCAF, PTBP3, DLD, SELENOI, PLEKHM1, U2SURP, ZNF813, MAPK9, GALNT1, FAM161A, LPL, SLC16A7, PAG1, NUDT5, ZFP30, SLC2A13, NAV1, KIAA1217, SH3PXD2A, HDAC10, BLMH, AGPAT3, PHB1, EIF5B, NMT1, TRIB2, TENT4A, TOR2A, DIAPH2, GTF3C5, ZNF430, PSMB2, TCF7L2, SNX1, ARMC1, TBL1X, SPIN1, SLFN11, ENTPD1, NIBAN1, NAB1, NAV2, STRBP, PRMT3, NUP153, SCAMP2, PSKH1, PLD1, STON2, RORB, MBNL3, LIN7C, XPNPEP3, SLC2A3, NFIA, GLTP, IL13RA1, TEAD1, IPO9, PDE3A, ATXN3, GORASP2, PKP4, RALBP1, CAMK1D, MINDY2, MINK1, PSMA1, PAIP2, EPB41L1, PPP1R9A, MSH6, SESN3, SLC7A11, PTEN, HNRNPU, MACIR, YME1L1, EPS15L1, BCAT1, PDIK1L, AMOT, NR3C1, MDM2, DIAPH1, MAP3K20, MRPS18B, XPO4, SLC22A23, STX17, TXNDC15, EIF4A2

Column: supp_btv023_supplementary_table_3.xls-CLIP_Targets-Soh
Caption: Supplementary Data
Genes (223): SLC39A10, FNDC3A, TNRC6B, CPEB4, STOX2, NUDT5, RABL6, PALLD, LPGAT1, MYO9A, POLR2D, CALM1, HACE1, ARHGEF7, GTF2A1, UBN1, HTT, NIPA1, ZNF770, DCTN4, TUSC3, PIP4K2A, SLC35A5, SUB1, KPNA3, ZCCHC2, KMT2E, SMARCC2, PABPN1, ZFAND5, GCSAM, SOX4, LIFR, CCNT2, TNRC6A, G3BP1, HSPH1, MAP3K7, BNIP2, CENPF, RCAN1, KLF5, TANC2, CLOCK, CTBS, GMPS, TTYH3, GLCE, CCNF, SNX27, SCML1, NSD2, ELOVL6, KLF9, DSTN, CPSF6, MZT1, IP6K3, MAP3K2, RSF1, SENP1, PYGO1, ARL5B, CARF, PTP4A1, LIMCH1, NCBP1, LNPEP, ONECUT2, CDC50A, GALNT1, ELL2, TARS1, REEP1, HYCC1, TEAD1, DESI2, EDIL3, LMBR1L, SOD2, NAPG, TWF1, PDS5B, U2SURP, IBTK, MED29, CNOT9, MNT, PAFAH1B2, SLC2A3, RAD23B, SLC6A15, NEDD4, HEMK2, ITGA6, ARIH1, PPP1CC, PSMA5, USP14, MIEF1, ZCCHC14, CNR1, GLI2, WDR82, PLCXD3, VPS35, CLCC1, PHTF2, CUL4B, GALNT7, EIF5, PHF2, SH3PXD2A, AFF1, FBXO11, COL25A1, NFAT5, SETD7, PDE12, XPO4, CNKSR2, USF1, ZIK1, MSI2, GPCPD1, BNIP3L, ZFX, AGO1, SMAD2, PPIL4, CUL3, PRUNE2, AGO4, SH3RF2, SPART, SLC35D1, CPEB3, SNRNP48, IL6ST, RC3H1, BDNF, MARCHF5, MEF2D, PUM1, PSD3, MIB1, WDR33, PEG10, RAB22A, TIA1, CFL2, C19orf12, PDE7A, BHLHE40, STX16, SLC25A36, ADAMTS6, PRDM1, WDR19, RNF149, DSTYK, SHROOM3, ARFGEF3, SAMD8, MAP3K13, PTGFRN, TFPI2, CNOT6, SLC2A14, LONRF2, SPTLC2, MOB1A, NSD1, USO1, INPP4A, LCLAT1, NECAP1, SLC35A3, H6PD, CORO1C, STS, CCNE2, LSM3, DCUN1D4, MAPK1, TP53INP1, RNF138, SNX16, RBM26, DYNLT3, USP22, PAQR3, LIN28B, TMEM33, SLC7A2, NFIB, PRKAA2, CREBBP, TNRC6C, ATAD2, SKP1, GCC2, POM121C, TFCP2, MAPK8, E2F3, SEC22A, SLC7A11, HIF1AN, ELOVL5, IKZF2, ZNF449, RAPGEF2, SLC41A2, CCNY, TBL1XR1, FYCO1, CSGALNACT1, AK4, GNAI2, LPP, LDHA, ATF3

Column: supp_btv023_supplementary_table_3.xls-CLIP_Targets-Yan
Caption: Supplementary Data
Genes (270): ARPP19, POU3F3, G2E3, RCOR1, DCTN4, CELF2, SUCO, CD47, ITSN1, CELF1, BMPR2, VMA21, BCLAF1, SPTSSA, MKNK2, UBE2F, SGK3, EIF2S3, MDM4, ZBTB43, SCAI, TEAD1, TXNRD1, PREPL, IDS, IL13RA1, KMT5A, CDK6, PEAK1, DNAJC16, TSPYL1, B4GALT5, TMOD1, RTTN, CRTC1, WIPF2, BNIP2, AFF4, PRDM6, POGK, EXPH5, BAG5, PALM2AKAP2, TRAM2, IGF1R, AFTPH, AFF1, C3orf38, DBNL, MKLN1, SORBS1, KDSR, LRP12, HIF1A, ATP6AP1, RPP14, OTUD7B, SMYD2, TULP4, NOL9, HECW2, PHACTR4, TMED8, GGA2, STAU2, HDAC2, M6PR, ZNF550, SAR1B, ITGAV, LCOR, KLF12, PAK2, CPSF6, DNAJC10, PAFAH1B2, GPAT4, RALGAPB, SPOPL, CHD5, ZNF3, TMED10, MAPRE2, PRUNE2, PSD3, UBQLN2, KLHL15, TMEM107, PIK3CB, ZNF436, ARHGAP12, SNX27, PPP6C, GFOD2, CCND2, CBX5, CKAP2, SLC29A2, ZNF451, CCDC85C, LARP4, DPYSL3, BAG4, KCTD2, NFIA, ZKSCAN8, IDH3A, SP1, PRPF38B, UBE4A, METTL8, ZMIZ2, KPNA6, IL1RAP, SNX18, POU2F1, INO80D, ZBTB18, TRIM59, ATP9A, WDR6, ATF2, OGFOD3, RB1, ZHX3, UBXN2A, PGM3, ZNF367, MTMR10, CENPP, PCMT1, ILF3, STK4, OSBPL3, CSNK2A2, ARF4, TRIM33, GNS, ARHGAP18, TRIM13, SPAG9, TMEM18, COPS2, LNPK, ELOVL7, PAPOLA, HEMK1, OSTM1, NSL1, MLLT3, CBFA2T2, CDK9, GMFB, NUP155, OSBPL10, CNIH4, PYGO2, RPL7, CHMP1A, JOSD1, CCNT2, SRGAP2, TCF4, PANK3, SLC7A11, GPBP1L1, ITCH, ZBTB34, ATP6V1C1, CDCA7L, CNOT7, PHF3, RBMS1, RPL35A, LRP10, ELAVL1, STK35, XPO4, NSD3, PPIE, KCTD7, EDRF1, MECP2, UBE3A, ZMYM2, PITPNA, MAP7D2, DAPK1, ELP1, HIF1AN, LONRF1, ATP2B1, UBA6, UBE2Z, CHFR, UBE2H, DCP2, PARP1, RREB1, CDK2, TMT1A, DEK, CEMIP2, GRPEL2, RBMX, NAP1L1, COG1, PTPN14, NFAT5, STAU1, PDZD8, POM121, ACSF3, KRAS, SERTAD2, AKAP13, PLOD2, POLR1A, TNPO1, PPARGC1B, USP28, RAD23B, PCGF5, AMPH, NIPA1, UBE2G1, NOTCH2, PAQR8, TFCP2, TNRC6B, PAFAH1B1, TRIT1, NEMP1, FZD6, NAA50, ZBTB44, SS18, TET3, UBQLN1, SLC6A6, SUN2, NPLOC4, DLG1, DCBLD2, DNTTIP2, SENP6, USP24, NSD2, UHMK1, PRNP, MFAP3, GFOD1, ZNF780A, JCAD, ZFC3H1, EPC2, MGAT4A, TFAP2A, IFI44L, UBE2W, CD164, TPD52L2, MTMR4, ATP1B3, YWHAZ, TDG, ELK4, ZNF529, PPHLN1, MEF2D
